Paper: PMC2603031
Gene lists read by software from the paper's tables and supplementary files (Rummagene). Names were converted to human gene symbols, whatever the organism studied; row order is not kept.

Column: v1.xml-Table_3-Unnamed_0
Genes (6): GABBR1, IRF6, LPL, PSMA1, RB1, STMN4
